Source: Rummagene, which extracts columns of genes from supplementary tables. Genes are given as human symbols even where the study used another organism, and not in the table's order.

Genes (200): AASS, ABCB4, ABHD5, ACSM3, ADAM22, ADIPOR2, AGK, AK2, AKAP8L, ALDH3B1, ALS2, ANKIB1, AP2B1, APBA3, ARF5, ATOSB, BAD, BAIAP3, BAZ1B, BLTP2, BTBD7, CAMKK1, CASP10, CCDC124, CD38, CD4, CD79B, CD9, CDC27, CDK11A, CEACAM21, CELSR3, CFH, CFLAR, CIAPIN1, CLCN6, COX10, CRAMP1, CREBBP, CROT, CRY1, CSDE1, CYB561, CYTH3, DBF4, DHX33, DLEC1, DNAJC11, DPM1, DVL2, DYRK4, E2F2, ELAC2, ELOA, ENPP4, ETV7, FAM76A, FARP2, FBXL3, FGR, FIRRM, FKBP4, FUCA2, FUZ, FYN, GAS7, GCFC2, GCLC, GDE1, GGCT, HEATR5B, HFE, HIVEP2, HS3ST1, IBTK, ICA1, IFFO1, IFRD1, IL32, ITGA2B, ITGA3, ITGAL, JARID2, KDM1A, KDM7A, KMT2E, KRIT1, LAP3, LARS2, LASP1, LIG3, LRRC23, LUC7L, LYPLA2, M6PR, MAD1L1, MAP3K14, MAP3K9, MARK4, MATK, MBTD1, MCUB, MED24, MEOX1, METTL13, MGST1, MKS1, MMP25, MPND, MPO, MRC2, MYCBP2, MYLIP, NADK, NCAPD2, NDUFAB1, NDUFAF7, NFIX, NFYA, NIPAL3, NISCH, OSBPL7, PAF1, PAFAH1B1, PDK2, PDK4, PGLYRP1, PHF7, PHTF2, PIGQ, PIK3C2A, PKD1, PLAUR, PLXND1, POLDIP2, POLR2J, POMT2, PRKAR2B, PSMB1, PTBP1, RAD52, RALA, RANBP9, RBM5, RBM6, RECQL, REV3L, REX1BD, REXO5, RHBDD2, RHOBTB2, RNF216, RPAP3, RPS20, RPUSD1, SARM1, SCMH1, SCYL3, SEC62, SKAP2, SLC22A16, SLC25A13, SLC4A1, SNX11, SPAG9, SPATA20, SPPL2B, SPRTN, SS18L2, ST3GAL1, ST7, ST7L, STAB1, STARD3NL, STPG1, SYPL1, TBXA2R, TFPI, TMEM176A, TNFRSF12A, TRAF3IP3, TRAPPC6A, TSPAN9, TSPOAP1, TSR3, TTC19, TTC22, UBE3C, UPF1, UQCRC1, UTP18, VPS41, VPS50, VTA1, WDR54, WNT16, ZNF195, ZNF200, ZNF207, ZNF263
Column: MSB-16-e9888-s013.xlsx-Dataset_EV12-Eigenvalues; MSB-16-e9888-s017.xlsx-Dataset_EV16-feature
Caption: from the PC1 (39.8% variance explained by the PC1; Appendix Fig S12A and Dataset **EV12**)  Dataset EV12  Click here for additional data file

Genes (309): ABCC5, ACSL1, ACSS3, ADAM9, ADGRG3, ADM, AFG3L2, ALOX5, ALOX5AP, AMIGO1, ANKRD22, ANKRD34B, ANKRD6, ANP32A, ANXA3, APMAP, AQP9, ARG1, ARID3A, ARL11, ASCC1, ATP6V1C1, B3GNT8, BASP1, BATF, BCL2A1, BCL3, BEST1, BIN2, BPI, BST1, BTNL8, C19orf38, C1RL, CA4, CAMP, CARD6, CARS2, CASP4, CCPG1, CCR2, CD163, CD55, CD58, CDC42EP3, CDH26, CEACAM1, CEACAM3, CEACAM4, CEBPA, CEBPB, CEBPD, CGAS, CHMP3, CHSY1, CKAP4, CKLF, CLEC4A, CLEC4D, CLEC4E, CLEC5A, CLEC6A, CMTM1, CMTM2, CNIH4, CPD, CPEB4, CR1, CRISPLD2, CRK, CXCL1, CYP1B1, CYP4F3, DAPK2, DAZAP2, DGAT1, DGAT2, DGKG, DHRS13, DHRS7, DRAM1, DUSP3, DYNLT1, DYSF, ETS2, EVI2B, F5, FAM217B, FBXL5, FCAR, FCER1G, FCGR1A, FFAR2, FKBP9, FLOT1, FLVCR1, FLVCR2, FOSL2, FPR1, FPR2, FUT7, G0S2, GADD45B, GASK1B, GCA, GLRX, GLTP, GMPR2, GNG5, GPAT3, GPR27, GPR84, GYG1, H3-3A, HAPSTR1, HCAR2, HCAR3, HECW2, HLX, HP, ICAM3, IER3, IFI30, IFITM2, IFNAR1, IFNGR2, IGSF6, IL10RB, IL18, IL18R1, IL18RAP, IL1B, IL1R1, IL1R2, IL1RN, IMPA2, ITGAM, JAML, JMJD6, JUNB, KCNE1, KCNJ15, KIF13A, KIF1B, KL, KLHL2, LAMTOR4, LAPTM4A, LAT2, LBR, LDHA, LIN7A, LITAF, LMNB1, LMTK2, LRG1, LRRC4, LRRC75A, LTB4R, LY96, LYRM1, MANSC1, MAP2K6, MAPK14, MCEMP1, MCMBP, MCTP2, MEGF9, METTL9, MGAM, MGST1, MME, MMP9, MNDA, MPZL2, MPZL3, MSL1, MSRB1, MSRB2, MTARC1, MXD1, MXD3, NABP1, NAMPT, NANS, NARF, NCF4, NDST1, NFE2, NFIL3, NFKBIZ, NLRP12, NME8, NPL, NQO2, NRBF2, NRXN1, OPLAH, ORM1, OSBPL2, OSM, P4HA2, PADI4, PCNX1, PDSS1, PFKFB3, PGD, PGLYRP1, PGM1, PGM2, PGS1, PIM3, PLA2G7, PLBD1, PLIN4, PLIN5, PNPLA1, PPM1M, PPP1R3B, PPP1R3D, PRDM5, PROK2, PTPRN2, PYGL, PYROXD2, QPCT, RAB20, RAB27A, RAB5IF, RBM15B, RBP7, RCBTB2, RETN, RFLNB, RGL4, RHOH, ROPN1L, RPGRIP1, RRAGD, RTN3, S100A12, S100A8, S100A9, S100P, SAMSN1, SBNO2, SDCBP, SELL, SEMA3C, SERPINB1, SERPINB10, SERPINB2, SERTAD3, SFXN5, SH3RF3, SIGLEC9, SLA, SLC16A6, SLC1A3, SLC26A8, SLC2A3, SLC37A3, SLC71A2, SLCO4C1, SMPDL3A, SOCS3, SPP1, SRPK1, ST6GALNAC3, STEAP4, STX10, SULT1A1, SULT1B1, SYTL3, TAF10, TGFA, TGM3, THBD, TLR1, TM6SF1, TMEM120A, TMEM165, TMEM71, TMEM91, TMTC2, TNFRSF10C, TNNI2, TRPM6, TSEN34, TSHZ3, TXN, TXNL4B, UBTD1, UBXN2B, UNC119B, UPB1, USP10, VMP1, VNN2, WIPI1, WSB1, YIPF1, ZBTB47, ZFP36, ZNF263, ZNF438, ZNF467, ZNF586, ZNF792
Column: MSB-16-e9888-s005.xlsx-Dataset_EV4-gene_id
Caption: received 4CMenB compared with those who received the control vaccines alone (Fig 4A–D, Datasets **[Link]**)  Dataset EV4  Click here for additional data file

Genes (309): ABCC5, ACSL1, ACSS3, ADAM9, ADGRG3, ADM, AFG3L2, ALOX5, ALOX5AP, AMIGO1, ANKRD22, ANKRD34B, ANKRD6, ANP32A, ANXA3, APMAP, AQP9, ARG1, ARID3A, ARL11, ASCC1, ATP6V1C1, B3GNT8, BASP1, BATF, BCL2A1, BCL3, BEST1, BIN2, BPI, BST1, BTNL8, C19orf38, C1RL, CA4, CAMP, CARD6, CARS2, CASP4, CCPG1, CCR2, CD163, CD55, CD58, CDC42EP3, CDH26, CEACAM1, CEACAM3, CEACAM4, CEBPA, CEBPB, CEBPD, CGAS, CHMP3, CHSY1, CKAP4, CKLF, CLEC4A, CLEC4D, CLEC4E, CLEC5A, CLEC6A, CMTM1, CMTM2, CNIH4, CPD, CPEB4, CR1, CRISPLD2, CRK, CXCL1, CYP1B1, CYP4F3, DAPK2, DAZAP2, DGAT1, DGAT2, DGKG, DHRS13, DHRS7, DRAM1, DUSP3, DYNLT1, DYSF, ETS2, EVI2B, F5, FAM217B, FBXL5, FCAR, FCER1G, FCGR1A, FFAR2, FKBP9, FLOT1, FLVCR1, FLVCR2, FOSL2, FPR1, FPR2, FUT7, G0S2, GADD45B, GASK1B, GCA, GLRX, GLTP, GMPR2, GNG5, GPAT3, GPR27, GPR84, GYG1, H3-3A, H3C4, HAPSTR1, HCAR2, HCAR3, HECW2, HLX, HP, ICAM3, IER3, IFI30, IFITM2, IFNAR1, IFNGR2, IGSF6, IL10RB, IL18, IL18R1, IL18RAP, IL1B, IL1R1, IL1R2, IL1RN, IMPA2, ITGAM, JAML, JMJD6, JUNB, KCNE1, KCNJ15, KIF13A, KIF1B, KL, KLHL2, LAMTOR4, LAPTM4A, LAT2, LBR, LDHA, LIN7A, LITAF, LMNB1, LMTK2, LRG1, LRRC4, LRRC75A, LTB4R, LY96, LYRM1, MANSC1, MAP2K6, MAPK14, MCEMP1, MCMBP, MCTP2, MEGF9, METTL9, MGAM, MGST1, MME, MMP9, MNDA, MPZL2, MPZL3, MSL1, MSRB1, MSRB2, MXD1, MXD3, NABP1, NAMPT, NANS, NARF, NCF4, NDST1, NFE2, NFIL3, NFKBIZ, NLRP12, NME8, NPL, NQO2, NRBF2, NRXN1, OPLAH, ORM1, OSBPL2, OSM, P4HA2, PADI4, PCNX1, PDSS1, PFKFB3, PGD, PGLYRP1, PGM1, PGM2, PGS1, PIM3, PLA2G7, PLBD1, PLIN4, PLIN5, PNPLA1, PPM1M, PPP1R3B, PPP1R3D, PRDM5, PROK2, PTPRN2, PYGL, PYROXD2, QPCT, RAB20, RAB27A, RAB5IF, RBM15B, RBP7, RCBTB2, RETN, RFLNB, RGL4, RHOH, ROPN1L, RPGRIP1, RRAGD, RTN3, S100A12, S100A8, S100A9, S100P, SAMSN1, SBNO2, SDCBP, SELL, SEMA3C, SERPINB1, SERPINB10, SERPINB2, SERTAD3, SFXN5, SH3RF3, SIGLEC9, SLA, SLC16A6, SLC1A3, SLC26A8, SLC2A3, SLC37A3, SLC71A2, SLCO4C1, SMPDL3A, SOCS3, SPP1, SRPK1, ST6GALNAC3, STEAP4, STX10, SULT1A1, SULT1B1, SYTL3, TAF10, TGFA, TGM3, THBD, TLR1, TM6SF1, TMEM120A, TMEM165, TMEM71, TMEM91, TMTC2, TNFRSF10C, TNNI2, TRPM6, TSEN34, TSHZ3, TXN, TXNL4B, UBTD1, UBXN2B, UNC119B, UPB1, USP10, VMP1, VNN2, WIPI1, WSB1, YIPF1, ZBTB47, ZFP36, ZNF263, ZNF438, ZNF467, ZNF586, ZNF792
Column: MSB-16-e9888-s005.xlsx-Dataset_EV4-gene_name; MSB-16-e9888-s005.xlsx-Dataset_EV4-GeneID
Caption: received 4CMenB compared with those who received the control vaccines alone (Fig 4A–D, Datasets **[Link]**)  Dataset EV4  Click here for additional data file

Genes (34): ADORA3, ASB2, BACE2, CD24, CEBPE, CLC, CYSLTR2, DAZAP2, ELL2, FRRS1, H2BC14, HRH4, IL33R, LGALS12, OLIG2, P2RY14, PLAAT5, PMP22, POP1, PRSS33, RAB44, RNASE2, SIGLEC10, SIGLEC8, SLC16A14, SLC29A1, SORD, SPNS3, STAC, SUN1, TEC, TMEM273, VSTM1, WSB2
Column: MSB-16-e9888-s007.xlsx-Dataset_EV6-gene_id; MSB-16-e9888-s007.xlsx-Dataset_EV6-gene_name; MSB-16-e9888-s007.xlsx-Dataset_EV6-GeneID
Caption: received 4CMenB compared with those who received the control vaccines alone (Fig 4A–D, Datasets **[Link]**)  Dataset EV6  Click here for additional data file

Genes (182): ACSL1, ACSS3, ALOX5AP, ANKRD22, ANKRD34B, ANXA3, APMAP, ASB8, ATP6V1C1, B3GNT8, BATF, BCL2A1, BCL3, BIN2, BST1, C1orf162, CA4, CAMP, CAP1, CARS2, CASP4, CCN3, CCPG1, CCR2, CD55, CDC42EP3, CDH26, CEACAM1, CEBPB, CEBPD, CGAS, CHSY1, CKLF, CLEC4D, CLEC4E, CLEC5A, CMTM2, CNIH4, CPD, CPEB4, CXCL1, CYP1B1, CYP4F3, CYRIB, DAZAP2, DEGS1, DHRS13, DRC12, DUSP3, DYNLT1, ERLIN1, EVI2B, FAM217B, FCAR, FLOT1, FPR2, FUT7, G0S2, GADD45B, GCA, GLRX, GNG5, GPAT3, GPR27, GPR84, GYG1, H3-3A, HAPSTR1, HECW2, HIF1A, HLX, HP, HSDL2, ICAM3, IFITM2, IFNAR1, IL10RB, IL18R1, IL18RAP, IL1B, IL1R2, IL1RN, JUNB, KCNE1, KL, KLHL2, LAPTM4A, LBR, LDHA, LIN7A, LMNB1, LRG1, LRRC4, LTB4R, LY96, LYRM1, MANSC1, MAP2K6, MCEMP1, MEGF9, METTL9, MME, MMP9, MPZ, MPZL3, MSRB2, MTARC1, MXD3, NABP1, NFKBIZ, NME8, NRBF2, NRXN1, ORM1, OSM, PADI4, PFKFB2, PFKFB3, PGLYRP1, PGS1, PIM3, PPP1R10, PPP1R3B, PPP1R3D, PRDM5, PROK2, PTP4A1, PYGL, QPCT, RAB20, RAB27A, RAB5A, RBP7, RFLNB, RGL4, RNF149, ROPN1L, RPGRIP1, RRAGD, S100A12, S100A8, S100A9, S100P, SAMSN1, SBNO2, SDCBP, SELL, SEMA3C, SERPINB1, SERPINB10, SERPINB2, SLA, SLC1A3, SLC2A3, SLC37A3, SLC71A2, SLCO4C1, SOCS3, SPATA13, SRPK1, ST3GAL6, ST6GALNAC3, STEAP4, TGM3, THBD, TLR1, TM6SF1, TMEM165, TMEM71, TMEM91, TMTC2, TNFRSF12A, TOR1AIP1, TSEN34, TXNL4B, UBXN2B, USP10, VMP1, WSB1, YIPF1, ZFP36, ZNF586
Column: MSB-16-e9888-s010.xlsx-Dataset_EV9-gene_id
Caption: < 0.05 between febrile and afebrile infants, 4 h post‐vaccination (Fig 6C and Dataset **EV9**)  Dataset EV9  Click here for additional data file

Genes (180): ACSL1, ACSS3, ALOX5AP, ANKRD22, ANKRD34B, ANXA3, APMAP, ASB8, ATP6V1C1, B3GNT8, BATF, BCL2A1, BCL3, BIN2, BST1, C1orf162, CA4, CAMP, CAP1, CARS2, CASP4, CCPG1, CCR2, CD55, CDC42EP3, CDH26, CEACAM1, CEBPB, CEBPD, CGAS, CHSY1, CKLF, CLEC4D, CLEC4E, CLEC5A, CMTM2, CNIH4, CPD, CPEB4, CXCL1, CYP1B1, CYP4F3, CYRIB, DAZAP2, DEGS1, DHRS13, DRC12, DUSP3, DYNLT1, ERLIN1, EVI2B, FAM217B, FCAR, FLOT1, FPR2, FUT7, G0S2, GADD45B, GCA, GLRX, GNG5, GPAT3, GPR27, GPR84, GYG1, H3-3A, HAPSTR1, HECW2, HIF1A, HLX, HP, HSDL2, ICAM3, IFITM2, IFNAR1, IL10RB, IL18R1, IL18RAP, IL1B, IL1R2, IL1RN, JUNB, KCNE1, KL, KLHL2, LAPTM4A, LBR, LDHA, LIN7A, LMNB1, LRG1, LRRC4, LTB4R, LY96, LYRM1, MANSC1, MAP2K6, MCEMP1, MEGF9, METTL9, MME, MMP9, MPZ, MPZL3, MSRB2, MXD3, NABP1, NFKBIZ, NME8, NRBF2, NRXN1, ORM1, OSM, PADI4, PFKFB2, PFKFB3, PGLYRP1, PGS1, PIM3, PPP1R10, PPP1R3B, PPP1R3D, PRDM5, PROK2, PTP4A1, PYGL, QPCT, RAB20, RAB27A, RAB5A, RBP7, RFLNB, RGL4, RNF149, ROPN1L, RPGRIP1, RRAGD, S100A12, S100A8, S100A9, S100P, SAMSN1, SBNO2, SDCBP, SELL, SEMA3C, SERPINB1, SERPINB10, SERPINB2, SLA, SLC1A3, SLC2A3, SLC37A3, SLC71A2, SLCO4C1, SOCS3, SPATA13, SRPK1, ST3GAL6, ST6GALNAC3, STEAP4, TGM3, THBD, TLR1, TM6SF1, TMEM165, TMEM71, TMEM91, TMTC2, TNFRSF12A, TOR1AIP1, TSEN34, TXNL4B, UBXN2B, USP10, VMP1, WSB1, YIPF1, ZFP36, ZNF586
Column: MSB-16-e9888-s010.xlsx-Dataset_EV9-gene_name; MSB-16-e9888-s010.xlsx-Dataset_EV9-GeneID
Caption: < 0.05 between febrile and afebrile infants, 4 h post‐vaccination (Fig 6C and Dataset **EV9**)  Dataset EV9  Click here for additional data file

Paper: PMC7674973
